Gene lists read by software from the paper's tables and supplementary files (Rummagene). Names were converted to human gene symbols, whatever the organism studied; row order is not kept.

Genes (12): RPS18, RPS13, RPS16, RPS19, RPS24, RPS25, RPS21, RPS26, RPS17, RPS15, RPS23, RPS20
Column: JAH3-15-e049298-s001.pdf-1-S27

Paper: PMC13745035
